Paper: PMC10746608 (part 25 of 37)
Source: Rummagene, which extracts columns of genes from supplementary tables. Genes are given as human symbols even where the study used another organism, and not in the table's order.

Column: 427_2023_709_MOESM4_ESM.xlsx-SOX2_targets_enrichment-Unnamed_305
Caption: goal, we first performed enrichment analyses on the lists of the known targets of **4**  Supplemental data file 4. GO analyses of TFs KLF4, MITF, NR3C1, and SOX2. (XLSX 2673 kb)
Genes (21): AHCYL1, APOA2, ATP6V1B2, AURKB, CAMK2B, CCR6, CDK2, FBXL19, FYN, GEMIN6, GPX2, MVD, MX1, NHS, PIK3R2, RXRA, SEC24D, SKIL, SLC10A2, TOB1, ZFP1

Column: 427_2023_709_MOESM4_ESM.xlsx-SOX2_targets_enrichment-Unnamed_306
Caption: goal, we first performed enrichment analyses on the lists of the known targets of **4**  Supplemental data file 4. GO analyses of TFs KLF4, MITF, NR3C1, and SOX2. (XLSX 2673 kb)
Genes (21): ADRM1, AIMP1, AMT, BCL2L14, BET1, BLVRB, CNOT3, CTSF, DCTN6, GNA13, GZMB, HHIP, IGF2BP3, MASP2, METTL3, OS9, PIK3R1, PTHLH, RFC3, SLITRK5, TNFRSF21

Column: 427_2023_709_MOESM4_ESM.xlsx-SOX2_targets_enrichment-Unnamed_307
Caption: goal, we first performed enrichment analyses on the lists of the known targets of **4**  Supplemental data file 4. GO analyses of TFs KLF4, MITF, NR3C1, and SOX2. (XLSX 2673 kb)
Genes (20): AGPAT5, CAMK2D, CFLAR, CTSD, EXT1, FBXL16, GEMIN7, GSPT2, IGF2BP2, MAPK1, MDM2, NDUFC1, PARD6B, RGSL1, RUNX2, SELENBP1, STAMBPL1, TERF2IP, TRIM63, ZKSCAN1

Column: 427_2023_709_MOESM4_ESM.xlsx-SOX2_targets_enrichment-Unnamed_308
Caption: goal, we first performed enrichment analyses on the lists of the known targets of **4**  Supplemental data file 4. GO analyses of TFs KLF4, MITF, NR3C1, and SOX2. (XLSX 2673 kb)
Genes (20): ADRA2A, ARL13B, BST1, CCP110, CTSB, DPEP3, FBXL13, GCN1, KALRN, MGAT5, PLXNA4, POLR2J, PON3, PPA2, PTK2B, RFC4, SMARCD3, SOD2, TNFRSF21, ZNF416

Column: 427_2023_709_MOESM4_ESM.xlsx-SOX2_targets_enrichment-Unnamed_309
Caption: goal, we first performed enrichment analyses on the lists of the known targets of **4**  Supplemental data file 4. GO analyses of TFs KLF4, MITF, NR3C1, and SOX2. (XLSX 2673 kb)
Genes (20): BLVRA, CCNC, CD53, CD59, CDK1, COASY, DCTN2, DDX5, E2F3, FBXL14, KARS1, MBTPS1, NDUFAF6, PNRC1, PPL, SEC23A, SH3BP1, TNFRSF18, WHAMM, ZNF300

Column: 427_2023_709_MOESM4_ESM.xlsx-SOX2_targets_enrichment-Unnamed_310
Caption: goal, we first performed enrichment analyses on the lists of the known targets of **4**  Supplemental data file 4. GO analyses of TFs KLF4, MITF, NR3C1, and SOX2. (XLSX 2673 kb)
Genes (20): ATP6V1B1, BUB3, CALCA, CCT8, CD2BP2, FBXL12, FYN, GOSR2, GSPT1, IKZF1, IL10, MAPK12, MDM4, NT5C3A, SMARCD3, TAF12, TH, TRA2B, ZFP90, ZNF420

Column: 427_2023_709_MOESM4_ESM.xlsx-SOX2_targets_enrichment-Unnamed_311
Caption: goal, we first performed enrichment analyses on the lists of the known targets of **4**  Supplemental data file 4. GO analyses of TFs KLF4, MITF, NR3C1, and SOX2. (XLSX 2673 kb)
Genes (20): APH1A, ASXL1, CD2, CD55, CEBPG, CRKL, EGF, MVK, NDUFAF7, NHS, PKM, PPM1A, PPP1R15A, PRMT5, SLIT3, TFAM, VCP, WASF1, ZNF662, ZNF777

Column: 427_2023_709_MOESM4_ESM.xlsx-SOX2_targets_enrichment-Unnamed_312
Caption: goal, we first performed enrichment analyses on the lists of the known targets of **4**  Supplemental data file 4. GO analyses of TFs KLF4, MITF, NR3C1, and SOX2. (XLSX 2673 kb)
Genes (20): ANP32A, CAMK2B, CD163L1, CDC20, CUL4A, CXXC1, GBP2, MAP2K6, MFAP1, NDUFAF4, NPM1, PCCA, PSMD11, RRAS, SLITRK5, SYK, TAF13, TFDP1, WASF2, ZNF655

Column: 427_2023_709_MOESM4_ESM.xlsx-SOX2_targets_enrichment-Unnamed_313
Caption: goal, we first performed enrichment analyses on the lists of the known targets of **4**  Supplemental data file 4. GO analyses of TFs KLF4, MITF, NR3C1, and SOX2. (XLSX 2673 kb)
Genes (20): ACER3, BAIAP2L2, BRPF3, BUB1, CTNNAL1, DCTN6, DHX9, HPGD, KLHL2, MAPK1, MGAT4C, MMD, MNAT1, PIK3CA, RPL23A, RPL36A, SLC1A1, ST8SIA4, TFDP2, VAPA

Column: 427_2023_709_MOESM4_ESM.xlsx-SOX2_targets_enrichment-Unnamed_314
Caption: goal, we first performed enrichment analyses on the lists of the known targets of **4**  Supplemental data file 4. GO analyses of TFs KLF4, MITF, NR3C1, and SOX2. (XLSX 2673 kb)
Genes (20): BAIAP2L1, CAMK2D, CNOT8, CSTF3, CYB5A, DAD1, GAB2, HAND2, KLHL3, LIN9, NDUFAF2, PLA2G1B, POLR3GL, PSEN2, PTK2B, RAD52, SCD, SCN3A, SSRP1, WASF3

Column: 427_2023_709_MOESM4_ESM.xlsx-SOX2_targets_enrichment-Unnamed_315
Caption: goal, we first performed enrichment analyses on the lists of the known targets of **4**  Supplemental data file 4. GO analyses of TFs KLF4, MITF, NR3C1, and SOX2. (XLSX 2673 kb)
Genes (20): BIRC5, CLASP1, CSTF2, CTH, DOHH, HDAC6, HSD17B14, KDR, LEP, MBTPS1, NDUFAF3, PLPP3, PPRC1, RAB15, SLC1A3, SMARCD3, SPRR2B, TNFRSF10B, WHAMM, ZNF530

Column: 427_2023_709_MOESM4_ESM.xlsx-SOX2_targets_enrichment-Unnamed_316
Caption: goal, we first performed enrichment analyses on the lists of the known targets of **4**  Supplemental data file 4. GO analyses of TFs KLF4, MITF, NR3C1, and SOX2. (XLSX 2673 kb)
Genes (19): ADD1, BUB3, CLASP2, DCTN2, DOLPP1, ERCC2, ESRRG, GSPT2, HSD17B12, NUP160, PCCB, RHOA, SDC1, SPTBN1, TCF7L1, TNFSF10, UBE2G2, ZNF514, ZNF770

Column: 427_2023_709_MOESM4_ESM.xlsx-SOX2_targets_enrichment-Unnamed_317
Caption: goal, we first performed enrichment analyses on the lists of the known targets of **4**  Supplemental data file 4. GO analyses of TFs KLF4, MITF, NR3C1, and SOX2. (XLSX 2673 kb)
Genes (20): ACACA, ANGPT1, ASXL2, FANCC, GOSR2, H3C1, ITGA5, KRAS, LRP2, NME1, NUP35, PEMT, PEX13, PLPP1, PPP1R13B, REPS1, RNF2, SPTBN2, TRIM27, VHL

Column: 427_2023_709_MOESM4_ESM.xlsx-SOX2_targets_enrichment-Unnamed_318
Caption: goal, we first performed enrichment analyses on the lists of the known targets of **4**  Supplemental data file 4. GO analyses of TFs KLF4, MITF, NR3C1, and SOX2. (XLSX 2673 kb)
Genes (20): ATP6V1G1, CALM1, CEBPG, COX4I1, DNAJB1, FBXO32, FUT8, HDAC4, HMGCR, KLHL5, LARS1, MGAT4B, PARP8, POLR1D, RNF20, SPRY2, TAF13, VASP, VIM, WASF1

Column: 427_2023_709_MOESM4_ESM.xlsx-SOX2_targets_enrichment-Unnamed_319
Caption: goal, we first performed enrichment analyses on the lists of the known targets of **4**  Supplemental data file 4. GO analyses of TFs KLF4, MITF, NR3C1, and SOX2. (XLSX 2673 kb)
Genes (20): ACTN1, CALCR, CDK9, CXXC1, ENGASE, KRAS, LDHAL6B, LIN9, MAPK9, P4HB, PCBP1, PLCL1, POLR1E, PPP1R14A, PTEN, RNF144A, SMARCD1, TRIM31, WASF2, WWTR1

Column: 427_2023_709_MOESM4_ESM.xlsx-SOX2_targets_enrichment-Unnamed_320
Caption: goal, we first performed enrichment analyses on the lists of the known targets of **4**  Supplemental data file 4. GO analyses of TFs KLF4, MITF, NR3C1, and SOX2. (XLSX 2673 kb)
Genes (20): BUB1, CDK8, CEACAM1, COX7B, CSTF1, DNAJB6, DPAGT1, EGR2, HDAC2, HSD17B11, IRAK1, KDM4C, PAQR3, PDE7A, PIK3C3, RAB17, RPL36A, SPRY1, TXNRD1, ZC3H8

Column: 427_2023_709_MOESM4_ESM.xlsx-SOX2_targets_enrichment-Unnamed_321
Caption: goal, we first performed enrichment analyses on the lists of the known targets of **4**  Supplemental data file 4. GO analyses of TFs KLF4, MITF, NR3C1, and SOX2. (XLSX 2673 kb)
Genes (19): AGPAT2, BCAT1, CSNK1E, CYP11A1, DHX38, FASLG, HIBADH, LIMK2, LIN9, NRIP1, PCDH7, RGCC, SEC24D, SMARCD3, TAF4, TTF2, WAC, WASF3, YES1

Column: 427_2023_709_MOESM4_ESM.xlsx-SOX2_targets_enrichment-Unnamed_322
Caption: goal, we first performed enrichment analyses on the lists of the known targets of **4**  Supplemental data file 4. GO analyses of TFs KLF4, MITF, NR3C1, and SOX2. (XLSX 2673 kb)
Genes (19): AGPAT3, CCL2, CDC73, CDK6, CDSN, CLASP1, EREG, FGF20, FOLR2, HDAC6, LIMK2, MAPT, MBTPS2, MOGAT2, NR3C1, PTPN13, SRC, ST6GALNAC3, WWTR1

Column: 427_2023_709_MOESM4_ESM.xlsx-SOX2_targets_enrichment-Unnamed_323
Caption: goal, we first performed enrichment analyses on the lists of the known targets of **4**  Supplemental data file 4. GO analyses of TFs KLF4, MITF, NR3C1, and SOX2. (XLSX 2673 kb)
Genes (18): ADD1, AGPAT4, AIMP1, BTC, CLASP2, CNOT7, DNAJB9, GAPDH, GGT5, GLS2, MDGA1, MOGAT1, ST8SIA2, SUMO1, TLR6, TTF1, TXNL1, WEE1

Column: 427_2023_709_MOESM4_ESM.xlsx-SOX2_targets_enrichment-Unnamed_324
Caption: goal, we first performed enrichment analyses on the lists of the known targets of **4**  Supplemental data file 4. GO analyses of TFs KLF4, MITF, NR3C1, and SOX2. (XLSX 2673 kb)
Genes (18): AKR1B1, BCAT2, BCL6, BET1, GK2, HDAC1, PRNP, PTK2, REPS1, RNF2, RPS26, SEMA4F, SFRP1, SGK1, SH3BP4, SIN3B, TSPAN13, YARS2

Column: 427_2023_709_MOESM4_ESM.xlsx-SOX2_targets_enrichment-Unnamed_325
Caption: goal, we first performed enrichment analyses on the lists of the known targets of **4**  Supplemental data file 4. GO analyses of TFs KLF4, MITF, NR3C1, and SOX2. (XLSX 2673 kb)
Genes (18): AWAT2, BAIAP2, CDK5, CUL4B, CXXC1, CYP24A1, DNAJB1, H4C1, HSCB, KEL, MAPK1, MAPRE2, NR3C2, RNF20, RPS29, ST6GALNAC6, SYT1, ZNF529

Column: 427_2023_709_MOESM4_ESM.xlsx-SOX2_targets_enrichment-Unnamed_326
Caption: goal, we first performed enrichment analyses on the lists of the known targets of **4**  Supplemental data file 4. GO analyses of TFs KLF4, MITF, NR3C1, and SOX2. (XLSX 2673 kb)
Genes (18): BABAM2, CDC42BPA, COL9A3, E2F3, HDAC9, KIF5A, MAPK9, OXCT1, PPP1R14A, PRPS2, RHEB, RPS29, SFRP2, SPON2, TLR4, UBE2C, WASL, YAF2

Column: 427_2023_709_MOESM4_ESM.xlsx-SOX2_targets_enrichment-Unnamed_327
Caption: goal, we first performed enrichment analyses on the lists of the known targets of **4**  Supplemental data file 4. GO analyses of TFs KLF4, MITF, NR3C1, and SOX2. (XLSX 2673 kb)
Genes (18): APP, BTK, CAV1, CDK2, COX7C, DCP1A, DNAJB6, FAM120B, GRB2, HDAC6, KDM4C, LBR, PRPS1, PTGER2, PTPN13, RBBP7, RGS6, SCD

Column: 427_2023_709_MOESM4_ESM.xlsx-SOX2_targets_enrichment-Unnamed_328
Caption: goal, we first performed enrichment analyses on the lists of the known targets of **4**  Supplemental data file 4. GO analyses of TFs KLF4, MITF, NR3C1, and SOX2. (XLSX 2673 kb)
Genes (18): CD24, CMAS, CNOT3, CTH, CXCR4, FMNL3, HDAC7, NDUFB9, NRIP1, PCDH7, RFC5, RPS21, SLC25A20, SLC30A7, SPTLC2, TRIB3, VHL, VTA1

Column: 427_2023_709_MOESM4_ESM.xlsx-SOX2_targets_enrichment-Unnamed_329
Caption: goal, we first performed enrichment analyses on the lists of the known targets of **4**  Supplemental data file 4. GO analyses of TFs KLF4, MITF, NR3C1, and SOX2. (XLSX 2673 kb)
Genes (18): ALOXE3, CCL2, CCP110, ERCC1, FBXW10, FNIP1, GPX2, HYAL2, LIMK2, MDM2, MSN, NDUFB8, PRKX, RBBP5, RPS24, SCN2A, SLC4A7, TRIB1

Column: 427_2023_709_MOESM4_ESM.xlsx-SOX2_targets_enrichment-Unnamed_330
Caption: goal, we first performed enrichment analyses on the lists of the known targets of **4**  Supplemental data file 4. GO analyses of TFs KLF4, MITF, NR3C1, and SOX2. (XLSX 2673 kb)
Genes (17): AARS1, ACTC1, APOC1, CDC20, CRIP1, DNAJB9, FBXW11, HYAL3, ISG15, MBTPS1, NDUFB5, RFC3, RPS21, TP53, TP53INP1, TXNL1, ZNF416

Column: 427_2023_709_MOESM4_ESM.xlsx-SOX2_targets_enrichment-Unnamed_331
Caption: goal, we first performed enrichment analyses on the lists of the known targets of **4**  Supplemental data file 4. GO analyses of TFs KLF4, MITF, NR3C1, and SOX2. (XLSX 2673 kb)
Genes (18): ADAM10, AIF1, ALOX5AP, CD38, CDK1, DCP1B, FGF17, FMNL2, GLS2, GOLGA2, POLR2E, SEC24B, SEMA4F, SH3BP4, SPRR1A, TMEM87A, TRIM63, TXNRD1

Column: 427_2023_709_MOESM4_ESM.xlsx-SOX2_targets_enrichment-Unnamed_332
Caption: goal, we first performed enrichment analyses on the lists of the known targets of **4**  Supplemental data file 4. GO analyses of TFs KLF4, MITF, NR3C1, and SOX2. (XLSX 2673 kb)
Genes (18): ACKR4, BAIAP2, COL19A1, CRIPTO, EPAS1, FBXL17, GCLC, HSD3B2, IDS, KANSL1, KLHL41, LGALS1, MAPK1, MDM4, NDUFB4, RBBP7, RFC4, RPS23

Column: 427_2023_709_MOESM4_ESM.xlsx-SOX2_targets_enrichment-Unnamed_333
Caption: goal, we first performed enrichment analyses on the lists of the known targets of **4**  Supplemental data file 4. GO analyses of TFs KLF4, MITF, NR3C1, and SOX2. (XLSX 2673 kb)
Genes (18): ACKR3, CDC42BPA, DHDDS, E2F3, HNF4G, IL6, MBOAT7, MNT, NODAL, PHGDH, RPE, RPL23A, STS, TGFA, TNFRSF18, VAPB, ZNF621, ZNF777

Column: 427_2023_709_MOESM4_ESM.xlsx-SOX2_targets_enrichment-Unnamed_334
Caption: goal, we first performed enrichment analyses on the lists of the known targets of **4**  Supplemental data file 4. GO analyses of TFs KLF4, MITF, NR3C1, and SOX2. (XLSX 2673 kb)
Genes (18): ATOX1, CD36, FGF19, KLHL42, MID1IP1, NDUFB3, PAK1, PIK3R3, PTPN13, RBBP7, RFFL, RPS24, SPRY1, TRIM28, VIM, XPO1, ZFP90, ZNF655

Column: 427_2023_709_MOESM4_ESM.xlsx-SOX2_targets_enrichment-Unnamed_335
Caption: goal, we first performed enrichment analyses on the lists of the known targets of **4**  Supplemental data file 4. GO analyses of TFs KLF4, MITF, NR3C1, and SOX2. (XLSX 2673 kb)
Genes (18): COX8A, DNAJA1, E2F6, EEF1A1, FBXO4, GNB2, MNAT1, MYO19, PCF11, PIK3R2, PPM1A, RBMX, SAMM50, SPRR1B, SSBP2, TXNRD1, TYRP1, VHL

Column: 427_2023_709_MOESM4_ESM.xlsx-SOX2_targets_enrichment-Unnamed_336
Caption: goal, we first performed enrichment analyses on the lists of the known targets of **4**  Supplemental data file 4. GO analyses of TFs KLF4, MITF, NR3C1, and SOX2. (XLSX 2673 kb)
Genes (17): ACAD8, CNOT8, CYP51A1, DAG1, FGF18, FMNL3, FNIP1, LPAR4, NDUFB1, NFIL3, PFKP, POLG2, POLR2J, RPS23, SEC61G, TFDP1, TNRC6C

Column: 427_2023_709_MOESM4_ESM.xlsx-SOX2_targets_enrichment-Unnamed_337
Caption: goal, we first performed enrichment analyses on the lists of the known targets of **4**  Supplemental data file 4. GO analyses of TFs KLF4, MITF, NR3C1, and SOX2. (XLSX 2673 kb)
Genes (16): APOBEC1, CAMK2N1, E2F8, GLRX, GNAS, HSD3B1, MAPK10, NCOA1, PIK3R1, ROBO2, SLC4A7, SNCB, TBC1D20, TFDP2, TRIM25, ZNF530

Column: 427_2023_709_MOESM4_ESM.xlsx-SOX2_targets_enrichment-Unnamed_338
Caption: goal, we first performed enrichment analyses on the lists of the known targets of **4**  Supplemental data file 4. GO analyses of TFs KLF4, MITF, NR3C1, and SOX2. (XLSX 2673 kb)
Genes (16): ACTC1, CCNE2, FBXO6, HAND2, KALRN, MBOAT2, MBTPS1, NCOA1, NRP1, PDHB, RAD50, SMARCE1, TCEAL1, UBE2N, VKORC1, ZNF770

Column: 427_2023_709_MOESM4_ESM.xlsx-SOX2_targets_enrichment-Unnamed_339
Caption: goal, we first performed enrichment analyses on the lists of the known targets of **4**  Supplemental data file 4. GO analyses of TFs KLF4, MITF, NR3C1, and SOX2. (XLSX 2673 kb)
Genes (14): APH1A, BIRC5, CCNE1, CTNNA1, DNAJA4, FMNL2, HSD17B12, NCOA2, NRP2, PPP1R13B, PTPN13, TAB3, TRIM26, TXNRD1

Column: 427_2023_709_MOESM4_ESM.xlsx-SOX2_targets_enrichment-Unnamed_340
Caption: goal, we first performed enrichment analyses on the lists of the known targets of **4**  Supplemental data file 4. GO analyses of TFs KLF4, MITF, NR3C1, and SOX2. (XLSX 2673 kb)
Genes (16): CARM1, COX4I1, DDX5, ELOC, FBXL17, GNB5, KANSL1, LRP2, PCYT1B, PRMT5, SGPP2, SH3KBP1, SNX3, TBX5, TRIM27, ZNF514

Column: 427_2023_709_MOESM4_ESM.xlsx-SOX2_targets_enrichment-Unnamed_341
Caption: goal, we first performed enrichment analyses on the lists of the known targets of **4**  Supplemental data file 4. GO analyses of TFs KLF4, MITF, NR3C1, and SOX2. (XLSX 2673 kb)
Genes (16): BTRC, CALCA, CD55, CYP3A5, DNAJA2, HNF4G, ITGA5, PARP1, PIKFYVE, PTEN, RACGAP1, RPL23A, STARD3NL, TAB1, TNRC6C, VAPB

Column: 427_2023_709_MOESM4_ESM.xlsx-SOX2_targets_enrichment-Unnamed_342
Caption: goal, we first performed enrichment analyses on the lists of the known targets of **4**  Supplemental data file 4. GO analyses of TFs KLF4, MITF, NR3C1, and SOX2. (XLSX 2673 kb)
Genes (15): ATOX1, CYP24A1, CYP3A7, DHX34, FGF13, HDAC4, KRT13, KRT24, NCOA3, NUP35, PINK1, SKP2, VCP, VIM, ZC3H8

Column: 427_2023_709_MOESM4_ESM.xlsx-SOX2_targets_enrichment-Unnamed_343
Caption: goal, we first performed enrichment analyses on the lists of the known targets of **4**  Supplemental data file 4. GO analyses of TFs KLF4, MITF, NR3C1, and SOX2. (XLSX 2673 kb)
Genes (16): ADIRF, APOE, DNAJA1, FASLG, FBXO7, GAD2, GCLM, GTF2A1, MGAT5B, NR5A2, P4HB, PSMD11, RAD50, RBMX, SREBF2, VAPA

Column: 427_2023_709_MOESM4_ESM.xlsx-SOX2_targets_enrichment-Unnamed_344
Caption: goal, we first performed enrichment analyses on the lists of the known targets of **4**  Supplemental data file 4. GO analyses of TFs KLF4, MITF, NR3C1, and SOX2. (XLSX 2673 kb)
Genes (15): AP2A1, CDC73, FBXO9, KLHL2, MUC20, PHKG2, PITPNM2, PROZ, SMARCD1, SNU13, STAT5A, TNRC6A, TNRC6C, VAPB, ZNF616

Column: 427_2023_709_MOESM4_ESM.xlsx-SOX2_targets_enrichment-Unnamed_345
Caption: goal, we first performed enrichment analyses on the lists of the known targets of **4**  Supplemental data file 4. GO analyses of TFs KLF4, MITF, NR3C1, and SOX2. (XLSX 2673 kb)
Genes (15): ARSA, CD44, DCP2, DNMT3L, EGR1, FGF10, GLB1, HDAC2, KLHL13, MAPK10, MBTPS2, POLR2E, SORBS3, WASL, ZNF613

Column: 427_2023_709_MOESM4_ESM.xlsx-SOX2_targets_enrichment-Unnamed_346
Caption: goal, we first performed enrichment analyses on the lists of the known targets of **4**  Supplemental data file 4. GO analyses of TFs KLF4, MITF, NR3C1, and SOX2. (XLSX 2673 kb)
Genes (15): ACSS1, AHCY, ALG8, GCK, NUP160, PRR5, RAD50, SCD, SMARCD3, SUMO1, TNRC6A, TNRC6B, VLDLR, WWTR1, YAP1

Column: 427_2023_709_MOESM4_ESM.xlsx-SOX2_targets_enrichment-Unnamed_347
Caption: goal, we first performed enrichment analyses on the lists of the known targets of **4**  Supplemental data file 4. GO analyses of TFs KLF4, MITF, NR3C1, and SOX2. (XLSX 2673 kb)
Genes (14): ADSS2, AKR1D1, CARM1, DNAJA4, EGR2, FUT8, PCSK6, SIN3B, SRC, ST6GAL1, TNRC6B, VEGFA, YWHAE, ZNF3

Column: 427_2023_709_MOESM4_ESM.xlsx-SOX2_targets_enrichment-Unnamed_348
Caption: goal, we first performed enrichment analyses on the lists of the known targets of **4**  Supplemental data file 4. GO analyses of TFs KLF4, MITF, NR3C1, and SOX2. (XLSX 2673 kb)
Genes (14): ALG9, ALOX5AP, CARM1, CCNH, EGR3, EXOSC6, GLS2, GSK3B, HSD17B3, KRT20, PER2, POLR2J, TFAP2A, ZNF529

Column: 427_2023_709_MOESM4_ESM.xlsx-SOX2_targets_enrichment-Unnamed_349
Caption: goal, we first performed enrichment analyses on the lists of the known targets of **4**  Supplemental data file 4. GO analyses of TFs KLF4, MITF, NR3C1, and SOX2. (XLSX 2673 kb)
Genes (14): CCNC, COX5A, DNAJA2, DNMT3B, EXOSC5, GSK3A, HDAC1, MPHOSPH9, ROBO1, SEC24D, ST6GAL2, UBE2F, UGT1A8, YES1

Column: 427_2023_709_MOESM4_ESM.xlsx-SOX2_targets_enrichment-Unnamed_350
Caption: goal, we first performed enrichment analyses on the lists of the known targets of **4**  Supplemental data file 4. GO analyses of TFs KLF4, MITF, NR3C1, and SOX2. (XLSX 2673 kb)
Genes (14): CD36, COG7, EGR4, EXOSC4, GNAI1, LPIN1, NUP35, PRKCSH, SOX2, SRSF1, STK17B, TFAP2B, UGT1A6, YAF2

Column: 427_2023_709_MOESM4_ESM.xlsx-SOX2_targets_enrichment-Unnamed_351
Caption: goal, we first performed enrichment analyses on the lists of the known targets of **4**  Supplemental data file 4. GO analyses of TFs KLF4, MITF, NR3C1, and SOX2. (XLSX 2673 kb)
Genes (14): ALG6, CXXC1, CYB5A, GIT1, GNAI2, KBTBD2, LBR, MBTPS2, P4HB, PSIP1, RCC2, RXRA, TFAP2C, TP53AIP1

Column: 427_2023_709_MOESM4_ESM.xlsx-SOX2_targets_enrichment-Unnamed_352
Caption: goal, we first performed enrichment analyses on the lists of the known targets of **4**  Supplemental data file 4. GO analyses of TFs KLF4, MITF, NR3C1, and SOX2. (XLSX 2673 kb)
Genes (13): CAP1, CDC23, CHD4, EXOSC9, FAS, FBXO2, NDUFA8, PTK6, RFC5, RXRA, TNRC6A, U2AF1, UBE2H

Column: 427_2023_709_MOESM4_ESM.xlsx-SOX2_targets_enrichment-Unnamed_353
Caption: goal, we first performed enrichment analyses on the lists of the known targets of **4**  Supplemental data file 4. GO analyses of TFs KLF4, MITF, NR3C1, and SOX2. (XLSX 2673 kb)
Genes (13): CNTN5, ELOC, ESYT2, HSD17B1, HSP90AA1, IGF1, MBTPS2, MLLT3, MTR, NCOA1, NDUFA7, NSMCE2, TRIM28

Column: 427_2023_709_MOESM4_ESM.xlsx-SOX2_targets_enrichment-Unnamed_354
Caption: goal, we first performed enrichment analyses on the lists of the known targets of **4**  Supplemental data file 4. GO analyses of TFs KLF4, MITF, NR3C1, and SOX2. (XLSX 2673 kb)
Genes (13): ALG2, CD68, GPC1, GPX2, HDAC9, HMGB1, IDH3G, PPP2R1B, PSENEN, PTK2, TBL1X, TNRC6B, UBE2B

Column: 427_2023_709_MOESM4_ESM.xlsx-SOX2_targets_enrichment-Unnamed_355
Caption: goal, we first performed enrichment analyses on the lists of the known targets of **4**  Supplemental data file 4. GO analyses of TFs KLF4, MITF, NR3C1, and SOX2. (XLSX 2673 kb)
Genes (12): ACAA2, ANLN, COG2, CYP26B1, HDAC6, HSD17B2, KLHL25, MMAB, PPP2R1A, RAE1, RFC3, VAV3

Column: 427_2023_709_MOESM4_ESM.xlsx-SOX2_targets_enrichment-Unnamed_356
Caption: goal, we first performed enrichment analyses on the lists of the known targets of **4**  Supplemental data file 4. GO analyses of TFs KLF4, MITF, NR3C1, and SOX2. (XLSX 2673 kb)
Genes (12): ALG3, CDC26, COXFA4, FOXD3, GPC5, HDAC7, INPPL1, MC1R, RXRG, TRIM63, UBE2C, YWHAQ

Column: 427_2023_709_MOESM4_ESM.xlsx-SOX2_targets_enrichment-Unnamed_357
Caption: goal, we first performed enrichment analyses on the lists of the known targets of **4**  Supplemental data file 4. GO analyses of TFs KLF4, MITF, NR3C1, and SOX2. (XLSX 2673 kb)
Genes (12): ANK2, CHEK2, FIP1L1, GPC4, LPAR5, MBOAT7, NCOA2, NRL, NUP62, RFC4, VDR, ZNF585A

Column: 427_2023_709_MOESM4_ESM.xlsx-SOX2_targets_enrichment-Unnamed_358
Caption: goal, we first performed enrichment analyses on the lists of the known targets of **4**  Supplemental data file 4. GO analyses of TFs KLF4, MITF, NR3C1, and SOX2. (XLSX 2673 kb)
Genes (12): CDC27, CSNK1D, GPC6, KLHL21, LPAR6, MYO18A, NDUFA3, NR3C1, SPCS3, TNFRSF18, TSC22D1, U2AF2

Column: 427_2023_709_MOESM4_ESM.xlsx-SOX2_targets_enrichment-Unnamed_359
Caption: goal, we first performed enrichment analyses on the lists of the known targets of **4**  Supplemental data file 4. GO analyses of TFs KLF4, MITF, NR3C1, and SOX2. (XLSX 2673 kb)
Genes (12): CHEK1, CYP51A1, DNMT3A, ETS1, ID2, KLHL22, LRRFIP1, MOGS, NCOA3, PLEKHA1, RBBP5, SPCS2

Column: 427_2023_709_MOESM4_ESM.xlsx-SOX2_targets_enrichment-Unnamed_360
Caption: goal, we first performed enrichment analyses on the lists of the known targets of **4**  Supplemental data file 4. GO analyses of TFs KLF4, MITF, NR3C1, and SOX2. (XLSX 2673 kb)
Genes (12): ANK3, EPC1, ETS2, GFRA1, ID1, INHBB, NDUFA2, NR6A1, PNPLA8, TP53INP1, TSN, YWHAG

Column: 427_2023_709_MOESM4_ESM.xlsx-SOX2_targets_enrichment-Unnamed_361
Caption: goal, we first performed enrichment analyses on the lists of the known targets of **4**  Supplemental data file 4. GO analyses of TFs KLF4, MITF, NR3C1, and SOX2. (XLSX 2673 kb)
Genes (11): GAB2, GALNT10, INHBA, MBOAT2, NUBPL, POLR2E, RANBP10, RRAGA, SOX9, TBP, ZFP90

Column: 427_2023_709_MOESM4_ESM.xlsx-SOX2_targets_enrichment-Unnamed_362
Caption: goal, we first performed enrichment analyses on the lists of the known targets of **4**  Supplemental data file 4. GO analyses of TFs KLF4, MITF, NR3C1, and SOX2. (XLSX 2673 kb)
Genes (12): ASS1, CD109, CD28, HNRNPA2B1, INHBC, NCBP1, PLEKHA2, PPM1A, RBBP7, RGMB, RGS3, SKP2

Column: 427_2023_709_MOESM4_ESM.xlsx-SOX2_targets_enrichment-Unnamed_363
Caption: goal, we first performed enrichment analyses on the lists of the known targets of **4**  Supplemental data file 4. GO analyses of TFs KLF4, MITF, NR3C1, and SOX2. (XLSX 2673 kb)
Genes (12): AKR1C3, GFRA3, ID3, IL18RAP, INHBE, PDPK1, TCEA1, TFDP1, TP63, TRIM13, TRIT1, ZNF621

Column: 427_2023_709_MOESM4_ESM.xlsx-SOX2_targets_enrichment-Unnamed_364
Caption: goal, we first performed enrichment analyses on the lists of the known targets of **4**  Supplemental data file 4. GO analyses of TFs KLF4, MITF, NR3C1, and SOX2. (XLSX 2673 kb)
Genes (12): BMP4, CCND1, EED, GFRA2, GRB2, KDELR2, MARCKS, PLEKHA5, RFFL, TFDP2, ZFP1, ZNF354A

Column: 427_2023_709_MOESM4_ESM.xlsx-SOX2_targets_enrichment-Unnamed_365
Caption: goal, we first performed enrichment analyses on the lists of the known targets of **4**  Supplemental data file 4. GO analyses of TFs KLF4, MITF, NR3C1, and SOX2. (XLSX 2673 kb)
Genes (12): COL9A3, E2F6, ETV6, HAND2, NUP58, PLAU, PLEKHA6, POLR3A, RUNX3, SREBF2, TTLL11, UBE2W

Column: 427_2023_709_MOESM4_ESM.xlsx-SOX2_targets_enrichment-Unnamed_366
Caption: goal, we first performed enrichment analyses on the lists of the known targets of **4**  Supplemental data file 4. GO analyses of TFs KLF4, MITF, NR3C1, and SOX2. (XLSX 2673 kb)
Genes (12): ARHGDIA, CALM1, EEF1G, IL6, PLEKHA3, POLR1D, POLR2J, RHOA, RUNX2, UROC1, VDAC1, ZNF354C

Column: 427_2023_709_MOESM4_ESM.xlsx-SOX2_targets_enrichment-Unnamed_367
Caption: goal, we first performed enrichment analyses on the lists of the known targets of **4**  Supplemental data file 4. GO analyses of TFs KLF4, MITF, NR3C1, and SOX2. (XLSX 2673 kb)
Genes (12): BIRC5, CARS1, E2F8, GNAQ, PLEKHA4, POLR3B, RGL2, RGMA, RUNX1, SACS, TP53, VCAN

Column: 427_2023_709_MOESM4_ESM.xlsx-SOX2_targets_enrichment-Unnamed_368
Caption: goal, we first performed enrichment analyses on the lists of the known targets of **4**  Supplemental data file 4. GO analyses of TFs KLF4, MITF, NR3C1, and SOX2. (XLSX 2673 kb)
Genes (12): COX6C, CYP26C1, GNB2, H2AC6, NR3C1, OBSL1, POLR1E, PSAT1, RCOR1, RHOB, RRAGA, SMARCE1

Column: 427_2023_709_MOESM4_ESM.xlsx-SOX2_targets_enrichment-Unnamed_369
Caption: goal, we first performed enrichment analyses on the lists of the known targets of **4**  Supplemental data file 4. GO analyses of TFs KLF4, MITF, NR3C1, and SOX2. (XLSX 2673 kb)
Genes (12): APOC2, CFTR, CYP8B1, EOMES, IRF7, NRP1, TTF1, TXNRD1, UBA3, VAV2, ZNF514, ZNF718

Column: 427_2023_709_MOESM4_ESM.xlsx-SOX2_targets_enrichment-Unnamed_370
Caption: goal, we first performed enrichment analyses on the lists of the known targets of **4**  Supplemental data file 4. GO analyses of TFs KLF4, MITF, NR3C1, and SOX2. (XLSX 2673 kb)
Genes (12): CTH, ENAH, GALT, ITGA5, NRN1, PDIA3, PLEKHA8, PTPRU, RPRD2, RRAGC, UBE2N, YARS2

Column: 427_2023_709_MOESM4_ESM.xlsx-SOX2_targets_enrichment-Unnamed_371
Caption: goal, we first performed enrichment analyses on the lists of the known targets of **4**  Supplemental data file 4. GO analyses of TFs KLF4, MITF, NR3C1, and SOX2. (XLSX 2673 kb)
Genes (12): ALDH4A1, ALPL, BCL2A1, EPAS1, H2AC13, HDAC4, LEP, NR3C2, NR5A2, NRP2, RRAGD, TBX5

Column: 427_2023_709_MOESM4_ESM.xlsx-SOX2_targets_enrichment-Unnamed_372
Caption: goal, we first performed enrichment analyses on the lists of the known targets of **4**  Supplemental data file 4. GO analyses of TFs KLF4, MITF, NR3C1, and SOX2. (XLSX 2673 kb)
Genes (12): CASK, DCUN1D3, GPAM, GTF2A1, IMPDH2, NARS1, PTPRS, SLC3A2, TNRC6C, UBA2, YAP1, ZNF711

Column: 427_2023_709_MOESM4_ESM.xlsx-SOX2_targets_enrichment-Unnamed_373
Caption: goal, we first performed enrichment analyses on the lists of the known targets of **4**  Supplemental data file 4. GO analyses of TFs KLF4, MITF, NR3C1, and SOX2. (XLSX 2673 kb)
Genes (12): CNTN3, DCUN1D4, KCNS3, KIF14, LMTK2, NARS2, NT5C1B, PINK1, RRBP1, SMARCD1, SPRR3, ZNF710

Column: 427_2023_709_MOESM4_ESM.xlsx-SOX2_targets_enrichment-Unnamed_374
Caption: goal, we first performed enrichment analyses on the lists of the known targets of **4**  Supplemental data file 4. GO analyses of TFs KLF4, MITF, NR3C1, and SOX2. (XLSX 2673 kb)
Genes (12): ARHGAP45, CNTN4, EIF5A2, GTF3C3, H2AC7, MGAT4B, OTUD7B, PNPLA3, PTHLH, RAD50, TMPRSS4, TP53

Column: 427_2023_709_MOESM4_ESM.xlsx-SOX2_targets_enrichment-Unnamed_375
Caption: goal, we first performed enrichment analyses on the lists of the known targets of **4**  Supplemental data file 4. GO analyses of TFs KLF4, MITF, NR3C1, and SOX2. (XLSX 2673 kb)
Genes (12): AP2A1, CAVIN1, CXCR4, ESYT2, GNB5, GNG2, HDAC2, POLR3G, SLC30A1, TGFA, ZFPM1, ZNF616

Column: 427_2023_709_MOESM4_ESM.xlsx-SOX2_targets_enrichment-Unnamed_376
Caption: goal, we first performed enrichment analyses on the lists of the known targets of **4**  Supplemental data file 4. GO analyses of TFs KLF4, MITF, NR3C1, and SOX2. (XLSX 2673 kb)
Genes (12): ACAA2, ATP1B1, BRCC3, DRP2, GTF3C4, H2AC6, KCTD15, P4HB, SV2C, TAB1, WASL, ZNF613

Column: 427_2023_709_MOESM4_ESM.xlsx-SOX2_targets_enrichment-Unnamed_377
Caption: goal, we first performed enrichment analyses on the lists of the known targets of **4**  Supplemental data file 4. GO analyses of TFs KLF4, MITF, NR3C1, and SOX2. (XLSX 2673 kb)
Genes (12): AATF, ADAM19, ART3, CDO1, FOXG1, GDA, H2AC4, MUC20, RELN, SMARCD3, TNKS2, TNRC6A

Column: 427_2023_709_MOESM4_ESM.xlsx-SOX2_targets_enrichment-Unnamed_378
Caption: goal, we first performed enrichment analyses on the lists of the known targets of **4**  Supplemental data file 4. GO analyses of TFs KLF4, MITF, NR3C1, and SOX2. (XLSX 2673 kb)
Genes (12): ALDH3A1, GNG4, GTF3C6, H2AC14, INPPL1, PCSK6, PFKP, RXRA, SNX3, TGFA, TNRC6B, UBE2K

Column: 427_2023_709_MOESM4_ESM.xlsx-SOX2_targets_enrichment-Unnamed_379
Caption: goal, we first performed enrichment analyses on the lists of the known targets of **4**  Supplemental data file 4. GO analyses of TFs KLF4, MITF, NR3C1, and SOX2. (XLSX 2673 kb)
Genes (12): AHCYL2, AKR7A2, BRIP1, CCNH, DOK2, EEF1A1, GPC1, MVB12B, PCSK5, PRKCSH, SRC, TGOLN2
